Paper: PMC6399389
Gene lists read by software from the paper's tables and supplementary files (Rummagene). Names were converted to human gene symbols, whatever the organism studied; row order is not kept.

Column: Table_1.DOCX-0-Gene
Caption: with recessive inheritance and ultrarare monoallelic variants predicted to cause a loss/decrease of function (**Supplementary Table S1**)  Click here for additional data file
Genes (8): DMXL2 GABRA6 NBEAL1 NFKB2 PDE12 RAPSN THOC1 ZDHHC4
